Paper: PMC3443590
Source: Rummagene, which extracts columns of genes from supplementary tables. Genes are given as human symbols even where the study used another organism, and not in the table's order.

Column: CDI2012-198956.nxml--Regulation
Caption: **Table 1**  Annotated genes differentially expressed in DH versus healthy controls grouped according to their functionUpTRAF5KLRK1DPP4NT5ESAMHD1NAMPTTFAMBDKRB2CCL5ENPP2IL8DGKAPTGFRFSTL1SELLSELENDFIP1CAPN3SRGNTHBS1PRMT5FASSTK17AGSPT1DDIT4TNFSF10IFI27BASP1CGREF1FNTBPPP2R1BMMS19GPRC5AERBB3PLAUREXT1MMP3MMP9PLOD2HAS1UGDHVCANFBN1COL1A2COL3A1COL4A1COL5A2TPSB2TPSAB1CMA1DownITGB4LAMA5LSSCYP27B1
Genes (54): FSTL1, STK17A, CMA1, MMP9, TNFSF10, TFAM, KLRK1, CGREF1, CXCL8, SRGN, PLAUR, GPRC5A, PPP2R1B, SAMHD1, DPP4, PLOD2, NAMPT, NT5E, COL4A1, FNTB, TRAF5, SELL, DDIT4, COL3A1, COL5A2, UGDH, DGKA, GSPT1, PTGFR, BASP1, MMS19, THBS1, PRMT5, LAMA5, ENPP2, FAS, IFI27, CYP27B1, EXT1, MMP3, TPSB2, LSS, SELE, BDKRB2, ITGB4, HAS1, CAPN3, FBN1, ERBB3, COL1A2, CCL5, NDFIP1, VCAN, TPSAB1

Column: CDI2012-198956.pdf-1-Gene_symbol
Genes (43): BASP1, CXCL8, SAMHD1, HSPA13, ADAM9, BDKRB2, NT5E, ENPP2, SRGN, CAPN3, NAMPT, DDIT4, PRMT5, SELL, STK17A, PPP2R1B, TNFSF10, CCL5, IFI16, CGREF1, GSPT1, IFI27, PTGFR, FAS, SELE, MYB, ERBB3, GPRC5A, KLRK1, CHSY1, ADAM19, FSTL1, FNTB, DGKA, NDFIP1, PA2G4, TFAM, LAG3, THBS1, P3H2, DPP4, MMS19, TRAF5

Column: CDI2012-198956.pdf-2-Gene_symbol
Genes (28): TIMP4, MMP9, ITGB4, TIMP3, TPSAB1, LAMA5, LSS, ELANE, COL5A2, PLEC, TPSB2, CMA1, CPA3, COL1A2, CYP2R1, MMP3, PLAUR, VCAN, PLAU, UGDH, CTSG, FBN1, COL4A1, PLOD2, COL3A1, EXT1, HAS1, SERPINA3
